Source: Rummagene, which extracts columns of genes from supplementary tables. Genes are given as human symbols even where the study used another organism, and not in the table's order.

Genes (34): ATG5 BAX CALR CASP1 CASP8 CD4 CD8A CD8B CXCR3 EIF2AK3 ENTPD1 FOXP3 HMGB1 HSP90AA1 IFNA1 IFNB1 IFNG IFNGR1 IL10 IL17A IL17RA IL1B IL1R1 IL6 LY96 MYD88 NLRP3 NT5E P2RX7 PDIA3 PIK3CA PRF1 TLR4 TNF
Column: Table1.xlsx-Supplementary_Table_1-Supplementary_Table_1_TLS-_and_ICD-related_gene_sets_included_in_this_study

Genes (42): BCL6 CCL18 CCL19 CCL2 CCL20 CCL21 CCL3 CCL4 CCL5 CCL8 CCR5 CD200 CD38 CD4 CD40 CD5 CSF2 CXCL10 CXCL11 CXCL13 CXCL9 CXCR3 CXCR4 FBLN7 GFI1 ICOS IGSF6 IL10 IL1R1 IL1R2 IL2RA IRF4 LAMP3 MS4A1 PDCD1 SDC1 SGPP2 SH2D1A STAT5A TIGIT TNFRSF17 TRAF6
Column: Table1.xlsx-Supplementary_Table_1-Unnamed_1

Genes (32): BCL6 CCL2 CCL8 CCR5 CD200 CD38 CD4 CD40 CD5 CXCL10 CXCL9 CXCR3 CXCR4 FBLN7 GFI1 ICOS IGSF6 IL10 IL1R1 IL1R2 IL2RA IRF4 LAMP3 MS4A1 PDCD1 SDC1 SGPP2 SH2D1A STAT5A TIGIT TNFRSF17 TRAF6
Column: Table1.xlsx-Supplementary_Table_2-Supplementary_Table_2_eQTL_exposure_datasets_for_TLS-_and_ICD-related_genes_used_in_Mendelian_randomization_analysis

Genes (30): ATG5 BAX CALR CASP1 CASP8 CD4 CD8A CD8B CXCR3 EIF2AK3 ENTPD1 FOXP3 HMGB1 HSP90AA1 IFNG IFNGR1 IL10 IL17RA IL1B IL1R1 LY96 MYD88 NLRP3 NT5E P2RX7 PDIA3 PIK3CA PRF1 TLR4 TNF
Column: Table1.xlsx-Supplementary_Table_2-Unnamed_2

Genes (72): ATG5 BAX BCL6 CALR CASP1 CASP8 CCL18 CCL19 CCL2 CCL20 CCL21 CCL3 CCL4 CCL5 CCL8 CCR5 CD200 CD38 CD4 CD40 CD5 CD8A CD8B CSF2 CXCL10 CXCL11 CXCL13 CXCL9 CXCR3 CXCR4 EIF2AK3 ENTPD1 FBLN7 FOXP3 GFI1 HMGB1 HSP90AA1 ICOS IFNA1 IFNB1 IFNG IFNGR1 IGSF6 IL10 IL17A IL17RA IL1B IL1R1 IL1R2 IL2RA IL6 IRF4 LAMP3 LY96 MS4A1 MYD88 NLRP3 NT5E P2RX7 PDCD1 PDIA3 PIK3CA PRF1 SDC1 SGPP2 SH2D1A STAT5A TIGIT TLR4 TNF TNFRSF17 TRAF6
Column: Table1.xlsx-Supplementary_Table_3-Supplementary_Table_2_Differential_expression_of_TLS-_and_ICD-related_genes_between_normal_lung_tissues_and_LUAD_samples; Table1.xlsx-Supplementary_Table_3-Unnamed_8

Genes (44): BCL6 CALR CASP1 CCL19 CCL2 CCL20 CCL21 CCL3 CCL8 CCR5 CD200 CD40 CSF2 CXCL10 CXCL11 CXCL13 CXCL9 CXCR3 FOXP3 GFI1 IFNA1 IFNB1 IFNGR1 IGSF6 IL10 IL17RA IL1R1 IL1R2 IL2RA IL6 LY96 NLRP3 NT5E P2RX7 PDIA3 PRF1 SDC1 SGPP2 STAT5A TIGIT TLR4 TNF TNFRSF17 TRAF6
Column: Table1.xlsx-Supplementary_Table_3-Unnamed_10

Paper: PMC13662155
